Paper: PMC3410916
Source: Rummagene, which extracts columns of genes from supplementary tables. Genes are given as human symbols even where the study used another organism, and not in the table's order.

Column: pone.0042146.pdf-0-Unnamed_0
Genes (6): NOS3 MMP2 GAPDH MMP9 VEGFA NFKB1
